Gene lists read by software from the paper's tables and supplementary files (Rummagene). Names were converted to human gene symbols, whatever the organism studied; row order is not kept.

Genes (10): GAPDH, MMP1, MMP13, MMP2, MMP7, MMP9, RUNX2, SOX9, TIMP1, TIMP2
Column: 11033_2023_Article_8461.nxml--Gene_of_interest
Caption: (Macherey–Nagel, Duren, Germany) after treatment in the absence or presence of type II collagen (**1**)  List of real-time PCR primer sequences utilized in the studyAggrecanSOX9RUNX2COLIICOLXOsteocalcinALPMMP1MMP2MMP7MMP9MMP13TIMP1TIMP2GAPDH

Paper: PMC10209287
